Paper: PMC7640690
Source: Rummagene, which extracts columns of genes from supplementary tables. Genes are given as human symbols even where the study used another organism, and not in the table's order.

Column: 12920_2020_809_MOESM2_ESM.xlsx-Supplemental_Table_1_part_1-Supplemental_Table_1_Part_1_List_of_Most_Mutated_Genes_validated_in_10_of_23_T_N_pairs_and_10_of_all_43_ACC_patients
Caption: of C > T, C > A and T > C transitions, with the **2**  Additional file 2. Table 1: (Part 1) List of Most Mutated Genes validated in >10% of 23 T/N pairs and >10% of all 43 ACC patients. (Part 2) List of Validated Driver Mutations in <10% of 43 ACC Patients. Table 2: A, Alterations in Chromatin Remodeling Genes or Genes Controlling Epigenetic Processes. B, Alterations in DNA Repair Genes. Table 3: 769 Differentially Expressed Genes (DEG), upregulated (289) and downregulated (480) in ACC compared to NA. Table 4: IPA prediction of upstream regulators based on microarray expression data comparing 57 ACC samples vs. 5 normal adrenal samples. Table 5: Top Differentially Expressed MicroRNAs (DEM), up- or down-regulated in ACC compared to NA
Genes (31): ADGRV1, CDC27, CTNNB1, CUX1, DCHS2, FAM186A, FAT1, FN1, IGFN1, LRP1B, MAGEC1, MAP3K5, MUC16, MYCBP2, MYH15, NACAD, NUP153, OBSCN, PABPC1, PKD1L1, PTPRG, RELN, RYR1, RYR3, SETD2, STARD9, SYNE1, TP53, TTN, VCL, ZNF469

Column: 12920_2020_809_MOESM2_ESM.xlsx-Supplemental_Table_1_part_2-Supplemental_Table_1_Part_2_List_of_Validated_Driver_mutations_in_10_of_43_ACC_patients
Genes (119): ABL1, ACVR1B, AKT1, ALK, ALKBH6, ALPK2, ANK3, APC, ARID1A, ASXL1, ATM, ATP5F1B, ATR, ATRX, AXIN2, AZGP1, BAP1, BCLAF1, BCOR, BRCA2, CARD11, CCDC120, CEBPA, CEP76, CHD4, CHD8, CHEK2, CIC, CIMIP2A, COL5A1, COL5A3, CREBBP, CSF1R, CTNNA1, CUL4B, CUX2, DIAPH1, DNAH12, DNER, EPHA3, ERBB3, ERBB4, EZH1, EZH2, FGFBP1, FOXQ1, GNAS, GPS2, H3C2, IDH2, IL7R, IPO7, ITGB7, KEL, KLHL8, KMT2A, KMT2C, LIFR, MAP2K1, MAP2K4, MAP3K1, MECOM, MED12, MED23, MEF2B, MEN1, MET, MORC4, MSH2, MSH6, MTOR, NAV3, NF1, NF2, NFE2L2, NFE2L3, NOTCH1, NOTCH2, OR4A16, OTUD7A, PBRM1, PIK3CG, PIK3R1, PLCG2, POLE, POLQ, POU2AF1, RET, RSBN1L, SELP, SETBP1, SETDB1, SGK1, SIN3A, SMC1A, SMO, SOCS1, SOX17, SPEN, SPOP, TBL1XR1, TBX3, TCP11L2, TET1, TET2, TGFBR2, TNFAIP3, TP53BP1, TRRAP, TSHR, TSHZ3, UBR4, USP9X, VHL, WT1, XIRP2, XPO1, ZFHX3, ZNF483

Column: 12920_2020_809_MOESM2_ESM.xlsx-Supplemental_Table_2A-Unnamed_11
Genes (17): ARID1A, ARID2, ATRX, CHD3, CHD8, CREBBP, EP300, EZH2, KDM6A, PBRM1, SETBP1, SETD2, SETD5, SETDB1, SMARCA1, TET1, TET2

Column: 12920_2020_809_MOESM2_ESM.xlsx-Supplemental_Table_2B-Unnamed_13
Genes (18): ATM, ATR, BAP1, BLM, BRCA1, CHEK2, FANCA, FANCC, FANCE, MSH2, MSH3, MSH5, MSH6, PALB2, PMS1, POLE, RAD51B, WRN

Column: 12920_2020_809_MOESM2_ESM.xlsx-Supplemental_Table_3-Supplemental_Table_3_769_Differentially_Expressed_Genes_DEG_upregulated_289_and_downregulated_480_in_ACC_compared_to_NA
Genes (713): AADAC, ABCB1, ABCC3, ABLIM1, ACAA2, ACADSB, ACADVL, ACKR3, ACO1, ACSF2, ACSM3, ACTR3C, ADAMTS1, ADAMTSL3, ADAP2, ADGRF5, ADGRV1, ADH1B, ADIPOQ, ADORA3, ADRA2A, AEBP1, AKAP12, AKAP19, AKR1B1, ALAD, ALAS1, ALDH1A1, ALDH3A2, ALPL, AMDHD1, AMPD3, ANGPT1, ANGPT2, ANGPTL1, ANGPTL2, ANKRA2, ANKRD37, ANLN, ANO4, ANXA11, AOX1, AP1S1, APC, APOBEC3B, APOE, ARFGAP3, ARHGEF28, ARMC9, ARMH4, ARRB2, ASPM, ATAD2, ATP1B3, ATP2A2, ATP6V1A, ATP8B1, AUH, AURKA, AVPI1, AXL, BABAM2, BARD1, BCL6, BHMT2, BIN1, BLM, BUB1, BUB1B, C11orf86, C11orf96, C12orf75, C12orf76, C1GALT1C1, C1QA, C1QB, C1QC, C1R, C1RL, C1S, C1orf115, C1orf162, C1orf21, C3, C7, C9orf40, CABCOCO1, CALB1, CALD1, CAMTA1, CAVIN2, CBLN4, CBX5, CCBE1, CCDC14, CCL2, CCN2, CCNA2, CCNB1, CCNB2, CCNE1, CCNE2, CCNG1, CCR1, CD14, CD163, CD200, CD38, CD55, CD68, CD74, CDC25C, CDC6, CDH2, CDK1, CDK6, CDKN1A, CDKN1C, CDKN2D, CDKN3, CEBPB, CELA2A, CELA2B, CENPA, CENPE, CENPF, CENPH, CENPK, CENPU, CENPV, CENPW, CEP152, CEP55, CFAP96, CFH, CHEK1, CKAP2, CKS1B, CKS2, CLCN4, CLK1, CLN5, CLVS1, CNN3, CNTN6, COBLL1, COL11A1, COL4A3, COL4A4, COL4A5, COLEC11, COQ8A, CPE, CPM, CREBL2, CREG1, CREM, CRHBP, CSRP1, CSRP2, CTH, CTHRC1, CTNNAL1, CTSB, CTSD, CXCL12, CXCR4, CYB5A, CYB5R1, CYBB, CYBRD1, CYP11A1, CYP11B1, CYP11B2, CYP1B1, CYTH2, DAPL1, DBF4, DBP, DCN, DDIT3, DDR2, DEPDC1, DEPDC1B, DEPTOR, DIAPH3, DLGAP5, DLX6, DNAJB1, DNAJC12, DNASE1L3, DNER, DOCK11, DPT, DPYS, DSE, DTL, DUSP2, DUSP23, DUSP26, DYRK2, EBPL, ECHDC3, ECRG4, ECT2, EDA2R, EDNRB, EFEMP1, EFEMP2, EIF1AY, ELAVL2, ELOVL4, EMB, EMCN, EMILIN1, ENC1, ENPP2, EPHX2, ERMP1, ESM1, ETHE1, ETNK2, ETNPPL, F13A1, FABP4, FADS1, FAM133A, FAM169A, FAM171A1, FAM20C, FAM222A, FAM241B, FAM89A, FANCI, FAP, FAT1, FBLN1, FBLN5, FBP1, FBXO25, FBXO5, FCER1G, FCGBP, FCGR3A, FDCSP, FGFR1, FGGY, FIBIN, FMO2, FNDC4, FOSL2, FOXF1, FRY, FSTL3, FZD6, GADD45A, GALM, GALNT15, GALNT18, GAREM1, GAS1, GAS2L3, GATA6, GBP2, GCLM, GFM2, GGH, GINS2, GIPC2, GJA4, GJC1, GLUL, GMNN, GOLM1, GPM6A, GPR160, GPR34, GPX3, GPX8, GRAMD2B, GRIP1, GSTA4, GSTP1, GXYLT2, GYPC, H2AZ1, HADHB, HBB, HEPH, HIGD1A, HIGD1B, HJURP, HLA-C, HLA-DMA, HLA-DPA1, HLA-DPB1, HLA-DRA, HLA-DRB1, HMCN1, HMGCR, HMMR, HMOX1, HOMER1, HOPX, HOXA11, HOXA13, HOXA5, HOXB2, HOXB9, HOXD10, HPSE, HSBP1L1, HSD11B1, HSD17B12, HSD3B2, HSPA8, HSPB7, HSPB8, HSPH1, HTR2B, ID1, ID3, ID4, IDH1, IDNK, IDO1, IFITM10, IFITM2, IFITM3, IGF1, IGFBP3, IGFBP5, IGFBP6, IL33, IL33R, INMT, INTU, IQGAP2, IRAK3, ISM1, ITGA2, ITGA6, ITGA8, ITIH4, JAKMIP2, KANK2, KCNK2, KCNN2, KCNQ1, KDM5D, KIAA1210, KIF11, KIF14, KIF15, KIF17, KIF18A, KIF20A, KIF23, KIF3A, KLF5, KLHL4, KNSTRN, KNTC1, LAMA2, LAMP3, LATS2, LAYN, LIMCH1, LIMS1, LRFN5, LRG1, LRIF1, LRRC32, LRRC58, LRRC8B, LRRC8C, LRRN3, LRRN4CL, LUM, LUZP2, LXN, LYVE1, MACIR, MACROD2, MAD2L1, MAN1A1, MAOA, MAP2, MAP3K5, MAP3K8, MAPK13, MAPK6, MARCO, MATN2, MC2R, MCF2, MCOLN2, MCTP2, MDFIC, ME1, MECOM, MEF2C, MEIS1, MELK, MEST, MFAP5, MFSD6, MGP, MGST1, MINAR1, MITF, MLF1, MMP2, MMP9, MND1, MOXD1, MRAP, MRC1, MRPL33, MS4A4A, MS4A6A, MS4A7, MSR1, MSX1, MT1G, MT1M, MTARC1, MTCL3, MTFR2, MXRA5, MYBL1, MYC, MYLK, MYO1D, MYZAP, NANOGP8, NANOS1, NAP1L5, NAPRT, NCAPG, NDC80, NDRG2, NDRG4, NECTIN3, NEFH, NEFL, NEK7, NETO2, NEXN, NFIA, NFIL3, NFYB, NHERF1, NID1, NMB, NPC1, NPR2, NPTX1, NPY1R, NQO2, NR2F1, NR4A2, NREP, NUF2, NUPR1, NUSAP1, NXT2, OGDHL, OGN, OIP5, OLFML3, OMD, ORC6, ORM1, ORM2, OSBPL6, P4HA2, P4HB, PAPPA, PAPSS2, PARM1, PARVA, PBK, PCDH9, PCDHB10, PCDHB14, PCDHB16, PCDHB2, PCDHB5, PCLAF, PCYOX1L, PDGFD, PDZK1IP1, PGF, PGM1, PHLDB2, PIMREG, PINK1, PIP5K1B, PLA2G1B, PLA2G2A, PLA2G4A, PLAAT4, PLAT, PLCL1, PLCXD3, PLEKHA5, PLEKHG4, PLIN1, PLIN2, PLLP, PLN, PLPP3, PLTP, PLXNC1, PMAIP1, PMP22, PNMA1, POC5, POLE2, POLQ, PON1, PRELP, PRIM1, PROCR, PRPS2, PSMB8, PTGDS, PTGER4, PTGIS, PTH1R, PTX3, PWWP3B, PXMP2, PYGL, RAB20, RAB27A, RAB29, RAB31, RAB34, RAB3C, RAB9B, RAD51AP1, RAD54B, RALYL, RAN, RARRES1, RARRES2, RBMS3, RDH10, RETSAT, RFC5, RGS2, RMDN2, RMI2, RNASEH2A, RNF128, RNF141, RRAS, RRM2, RSPO3, RSRP1, S100A6, S100A8, S100A9, SAA1, SACK1D, SCCPDH, SCD, SCG5, SCPEP1, SDC4, SELENOM, SELENOP, SEMA3B, SEMA6A, SERPING1, SETBP1, SGK1, SH3RF3, SHC3, SHCBP1, SHOC1, SIGLEC1, SKA1, SKAP1, SLC16A2, SLC16A9, SLC27A2, SLC27A6, SLC2A14, SLC35F5, SLC38A9, SLC40A1, SLC43A3, SLC44A3, SLC46A3, SLF1, SLFN11, SLIT3, SLITRK4, SMC4, SMIM10, SMIM14, SMPDL3A, SMYD2, SNAP25, SNTB1, SORBS2, SOX4, SPAG5, SPC25, SPDL1, SPINK13, SPINT2, SPON1, SPTBN1, SQOR, SRPX, SRPX2, SRRM3, STAT5A, STC1, STEAP4, STMN1, STXBP6, SULF2, SULT1E1, SUSD2, SYTL5, TAFA4, TAGLN, TCF21, TEK, TENM3, TESC, TFF3, THBS1, THBS4, THSD7B, THY1, TIGD1, TIMP4, TIPARP, TJP2, TK1, TKFC, TM4SF1, TM7SF2, TMBIM1, TMCC3, TMEM106C, TMEM131L, TMEM150C, TMEM200A, TMEM229A, TMEM74B, TMOD1, TMPO, TMSB15A, TMSB15B, TNC, TNFAIP3, TNFAIP6, TNFRSF11B, TNFSF10, TNIK, TOP2A, TPST2, TPX2, TRIM55, TRIP13, TRIP6, TSHZ2, TSPAN4, TSPAN5, TSPO, TSTD1, TTC14, TTK, TWIST1, TYMS, UAP1, UBE2C, UBE2S, UBE2T, UCHL1, UGDH, USP13, USP53, USP9Y, VAMP5, VAMP8, VASN, VGF, VSIG4, VSTM4, VTN, VWA5A, WEE1, WFDC1, XKR4, YEATS4, ZBED1, ZBED8, ZDHHC23, ZG16B, ZNF331, ZNF385B, ZNF404, ZNF540, ZNF585A, ZWINT

Column: 12920_2020_809_MOESM2_ESM.xlsx-Supplemental_Table_4-Unnamed_0
Genes (13): APOE, CCND1, CSF2, E2F1, ERBB2, FOXM1, HGF, HOXA10, INSIG1, MYC, PTGER2, SMAD7, TBX2

Column: 12920_2020_809_MOESM2_ESM.xlsx-Supplemental_Table_4-Unnamed_3
Genes (17): CDKN2A, CREB1, F2, IFNG, IL1A, IL1B, IL4, IL6, PPARG, PTH, RB1, SMARCB1, STAT3, TGFB1, TNF, TP53, VEGFA
